Paper: PMC13613753 (part 2 of 2)
Gene lists read by software from the paper's tables and supplementary files (Rummagene). Names were converted to human gene symbols, whatever the organism studied; row order is not kept.

Column: 10020_2026_1554_MOESM1_ESM.xlsx-Table_S7-Table_S7_FUSION_identified_61_genes_that_were_significant_in_the_cross-tissue_UTMOST_analysis_for_ASCVD; 10020_2026_1554_MOESM1_ESM.xlsx-Table_S8-Unnamed_1
Genes (56): GPN1, THOC5, DPYSL5, ENPEP, NOA1, SOWAHB, NDNF, GNLY, SLC35F6, ELMOD3, ELAC1, TXNRD2, ARVCF, KCNJ13, TTLL12, EXOSC9, ESS2, USP39, GFPT1, GNB1L, FBXO41, LONRF2, IL1A, POLR2B, VIL1, IL1RN, CHST10, KCNIP3, SPDYA, ZNF74, IL33R, SERPIND1, TRMT61B, REST, TGOLN2, PPP1CB, CAPG, CBR4, ANKRD44, CGREF1, GCKR, GATA6, KCNK3, DRC1, SH2D6, NFU1, CYP27A1, MED15, HTT, MRTFA, RBFOX2, COL4A4, WDR43, TCF7L1, DUSP11, CXCR2

Column: 10020_2026_1554_MOESM1_ESM.xlsx-Table_S9-Unnamed_2
Genes (1921): AASDHPPT, NOL11, TMEM214, TAF1A, GALNT2, DMTN, NUMB, CDKL4, MFF, ZFP36L1, SUCO, LCP2, STAMBP, SLC2A1, AACS, SLC26A6, RFX6, TFDP1, RAB35, RITA1, ZNF341, KIF26A, NDUFAF7, BLTP2, TSPAN3, RAVER1, ICOS, GLYR1, ACE, TEAD4, GID4, TFAP2B, ANXA4, GCLC, SRCAP, ZFYVE1, NFU1, GOLPH3L, RAI1, MYL4, C9orf153, DYNC2I2, PRKAG1, PCDH18, BPIFB4, VWCE, SLC44A2, MAD2L1, FCHSD2, SULT6B1, PDE8A, ACVR2A, WARS1, RPL6, CHP1, C17orf67, ADAP1, AKAP13, SEMA5A, LIPH, ZC3HAV1, GGT1, HGD, DOCK5, CNDP1, GPR25, TMEM254, UBA7, SMARCA4, WFDC6, HERC6, CEP192, CASC3, PLEKHH2, CEP70, TSEN2, CTSC, PKM, DSN1, MRAS, KANSL1, IPO5, RNF220, NR2F6, HIC1, KLRG2, PPIP5K2, ECH1, DOK4, MANSC4, BCAP29, DELE1, FGF1, STRA6, PRKAR2B, GJD3, CYP27B1, RP1L1, SLC38A1, PIGC, CASTOR1, LRRC37A, PKHD1, ANO9, KSR1, COL4A3, CD36, PREX2, N4BP1, KDM2B, TEK, KRTAP4-3, IGF2BP1, SLC12A3, GINS1, DRG2, DIXDC1, SPMIP11, ESRRG, SPAG5, HSD17B12, LPA, PCF11, NDUFAF1, NR3C2, FDFT1, ARHGEF1, BROX, SLC30A4, COG5, C1QL1, ZNF569, SKI, SLC7A1, PLCH2, ZFPM1, C3orf49, OAZ3, POLR1G, TMEM205, ILF3, AIG1, USE1, KLHL32, GRID1, THADA, DYNLRB1, NPR2, PPP1R3A, ASB2, WDR86, EXOSC3, TMA7, LTBP3, SSR3, PLEKHD1, CLDN14, CDK14, PCDHA5, UBN1, EIF3L, TRIM37, LRP1B, RASL12, CDC123, BCL7A, DPY19L1, PSMD6, ARRB1, RASGRP4, BBC3, C8orf74, UGT1A7, CRISPLD2, TNFAIP2, KRT10, ARL17A, FBXL17, ATXN7L3B, STAG1, GPR146, SORCS3, POU3F1, UEVLD, UPK2, DDX56, RAD51AP2, PRR11, ERCC1, ERP29, EFCAB6, FANCD2, RSPH10B, ZNF652, HPDL, DRD2, AP3D1, KDM4B, ANKS1A, PMFBP1, TSPAN31, OAF, AHI1, IKZF5, CHD3, NUP43, MSANTD1, ERH, MLLT10, UST, CCR7, INHA, UNG, ZNF578, RO60, ZNF573, SPRED3, KLC3, XIRP1, CPB2, BCKDK, PCDHA10, CDH13, IAH1, TMEM41A, SIK2, TPCN1, PCDHAC2, ITIH3, CELF6, ELF3, RDX, DAG1, COQ2, CYP11A1, NAT1, PIGU, PTGES3, SLC2A12, ROCK1, DGKZ, TOGARAM2, SLC51B, P2RX1, CCNJ, GNAT1, FAM174B, NLRP11, GNLY, CTDSP2, NMT1, LAMC1, APOA1, NAPSA, CIB4, CAPN5, USP10, PIGF, HIPK1, MAP3K9, BBS1, BACH2, MYO9B, PDHB, BAP1, SIL1, ZNF688, RPAP2, TTBK1, VWA8, CHRNB4, SFTPB, RIN3, NOTCH1, MRPL22, C1orf198, ARAP1, SLC13A2, DUSP18, CD28, HIPK2, NCOA6, PHETA1, COQ8A, CD248, PRR23E, TMEM242, ARPC1A, GTF2E1, ABCG5, TTC9, KHK, KCNA2, PRPS1L1, RPF2, ATXN2, CREBZF, IGFL2, SLC25A45, ECSIT, RD3L, TMEM92, EDEM3, CDC27, NFIC, CLYBL, SLC35F5, C19orf38, PPP1R8, ALPK3, CDK4, CDC42BPB, CLDN12, STN1, ZMYND8, BATF, IAPP, GMDS, DHX36, CEACAM6, CREB3L1, BTBD7, AMPD3, UGGT1, MTCH2, MTPAP, FRMPD1, DAB1, HNRNPA0, APOL4, TTC12, AHCTF1, CSRNP3, SREBF1, SREK1, REPS1, SLC35G1, NT5DC2, BRINP1, FYN, ATP4B, CBLIF, SPAG17, MYH11, FMNL1, TBPL1, TRIM55, C2orf78, PTPRZ1, CSGALNACT1, MEX3A, ENC1, BCAR1, KPNA6, ARIH2, DENND1B, BDNF, FAIM, MTMR12, IL31RA, CCDC117, CTIF, TMEM97, GPATCH3, FYB2, PPARG, CARM1, TDRKH, JMJD6, TUFT1, ZNF540, SGSM1, AVIL, S100A13, EEF1AKMT3, SLC7A4, TRIM33, MAP4K3, TMEM132B, ANKRD33, STX10, RPUSD4, PHRF1, MUSTN1, NEK8, MPP4, OAS1, KCTD16, ZNF345, TMEM8B, PSMD8, FOXP1, ZBTB10, OR9I1, ZNF500, CLDN18, PLXNB1, CNIH4, UBE2Q1, ACSL6, NEDD9, CD151, SLC6A17, DMRTC2, DZIP1L, SLC24A4, SKA2, VMA12, PCDH1, TRIM43, KCNK15, GLS2, FTO, SRSF5, SAYSD1, CCDC51, ZNF701, PRRC2C, BMAL2, ISYNA1, RHEBL1, FUBP1, SLC20A2, CNDP2, OR5AR1, FUBP3, RBBP9, BEAN1, PHB1, ZBED8L, URM1, RHBDD1, ISM2, PSTK, TLNRD1, IGFL4, VSNL1, C8B, CBFA2T2, ATP5F1B, SNX27, SUGCT, TPPP3, UGT1A9, RFWD3, C11orf58, TNFRSF12A, SHB, NOP14, GDAP2, SPDYE1, GGT5, CIMAP1A, GET4, SNRPD3, SLC46A1, ZNF521, TMEM259, MAP2K2, DNAJC10, TMEM150A, TPBGL, SH2B3, IL6R, GULP1, ARNT, CHTOP, CATSPERG, PPM1E, KATNA1, PRMT2, NME9, UGT1A4, COX8A, NDNF, TRAFD1, KAT2B, TEX14, SPOCK1, DAW1, RSKR, CAMKK2, PHOSPHO1, ARFGAP2, MTFR1, MNX1, NECAB3, OR4C13, CRYBG2, TERT, SYNJ2BP, RPP14, OIP5, SLC5A5, ATP2A2, BLMH, DCDC2B, FBP1, ITPKB, PCNX1, PES1, ARHGEF17, ARK2C, TCN1, CLEC18A, CMKLR1, CDKN2B, ARHGAP1, FGD5, STARD13, CASP10, ESRRB, ATXN1L, EPB41L2, RERE, UBE2L6, POLDIP3, MARCHF4, MAPKBP1, CAMSAP2, PIP5K1A, ATP2A3, CHRM2, HEXA, PSMG3, ENSA, CCDC181, RYK, UBR3, OR5B17, DNTT, SYVN1, ABCC2, TRIM72, KRTAP9-1, NDUFB4, UBQLN4, BSPH1, MICU2, DGKE, ANKRD36C, LINGO4, GRAMD4, OR2AT4, ILDR1, ZNF570, MAD1L1, TP53INP2, SEMA4A, CC2D2B, GEMIN5, MARK4, SLC25A44, DTX1, RGP1, ZER1, ATG13, NAA40, TBCCD1, DGAT1, NDUFB2, DSCAM, SEMA3G, GRINA, INTS2, MXRA7, PCDHA13, GP9, LTF, CCL22, SLC35E4, ADAM23, CNGA4, EFCAB8, PITPNM3, RAB37, SBF2, RBM6, CD59, PEAR1, FAXDC2, RTN4RL2, TMEM184C, IST1, GIMAP2, MIA3, ALX3, ADAMTS7, METAP2, FDXACB1, CEBPZ, DUSP11, MMP10, MRPS23, CSF1, TRIM24, DNAAF19, XBP1, ZNF84, ISLR2, ATP10D, PRKG1, TNS4, IRAK2, CRIP3, UBOX5, CD2AP, YIPF2, DDX19B, TSEN54, ANKRD55, SIRT3, SYTL2, NIBAN1, MRPL2, SUSD6, TAF4, ZSCAN21, LRRC37A2, ANTXR1, KREMEN1, TSR1, ZNF607, RBM5, AOC1, HEXB, PRIM1, PITPNC1, P2RY6, BMAL1, RTN4RL1, SCAI, CDC6, GPR149, ENKUR, ECM1, PRKG2, SCYL1, DGKQ, ZW10, ACVR1C, SSBP4, WDR82, CRB1, FNIP1, PTK2B, RNF123, TM9SF2, PIPOX, CMIP, NSA2, MFSD11, DCD, TRAIP, OTUB2, CCRL2, NR1H2, HTT, FOXP2, RSPO3, PSTPIP1, PDE1B, RABL2A, ARHGAP12, DSTN, DDX4, METTL16, FBXO36, POP7, WNT9B, RAB10, MROH2A, RAB25, HORMAD1, CASQ2, RTF1, BEND6, PCDHA2, OR5K1, CREB3, ACTR3, TMEM202, PCDHA12, MYO1F, AEBP1, SLC41A2, IDE, ZNF789, RNF4, LSS, WDR43, WNT3A, SOX13, CEP41, ZNF845, MED9, MDFIC, CYB5R3, TOR1AIP2, KRT34, BRIP1, UGT1A10, FCN2, TTLL4, ONECUT2, PAFAH1B2, KRTAP2-2, FBXW10, GPR132, HSPB2, DPYSL5, ZDHHC18, AMZ1, TOP6BL, C12orf71, POMC, FOCAD, PCCB, PPP1R14A, ARMC1, RASSF1, KIF18B, ZNF408, APBB2, COG4, RBBP5, CFDP1, C1orf21, ASPG, MON1A, ZNF808, ZNRF3, CCDC33, SRC, BLNK, KRTAP9-8, FLOT2, NDUFC2, PRMT9, NEURL1B, KCTD19, UBL3, UNC5C, TOB1, USP35, ELP6, SGK1, CYP3A4, S1PR1, HS3ST2, S100A1, DDX54, CNOT8, CDK5RAP1, EFNA5, FRMD8, PRKCZ, ZNF678, EN1, SLC22A3, LARGE1, PLEKHA6, USP39, PRR4, CRACR2B, PTBP1, MYO3B, OLFML2B, ALG8, ADA, TSPAN16, RANBP3L, BAZ2A, VTN, NOP2, PIGS, ITPK1, STK36, FAM216A, PKN3, ACACB, NLK, ARVCF, ANKFN1, CATSPERT, GPATCH2L, CKM, LDLR, NCKAP1L, HRK, KRTAP2-1, ZNF829, DNAH9, GSTM5, APBB3, ZDHHC1, TMPRSS11D, SCGB3A2, IRF7, LRRC36, FAM187A, FLVCR2, SLC6A9, AOX1, ADARB1, TMIGD1, SMARCE1, MMUT, CPSF1, RNF40, CTSH, AMIGO3, VPS72, GATA5, RELA, PKIG, SLC25A47, RCOR3, WDR88, EFTUD2, NCF2, CDC42EP4, OR5B2, HERPUD1, PREX1, SMURF1, FOLH1, KRT33A, SLK, EPHA2, ACAT2, METTL1, PCDHA1, FLRT1, KCNAB1, NFIB, DGAT2, TSFM, ZBTB7C, RAF1, MMP8, NAA25, ST7, THEMIS2, TTC23, CCL20, SPECC1L, MOBP, DPF1, ARPC3, OAS2, XKR4, INSR, POU2F3, SDR9C7, ACER2, ARHGEF7, TCTA, RPAP1, MNT, SPSB4, UGT1A8, LINGO1, TCF23, ESYT3, ZNF589, ATP2B2, PACSIN3, ALG9, PGBD5, XPNPEP3, USHBP1, PCDHA3, CUX2, TEX35, CHRNB2, PRKD1, PCDHA6, ZCCHC8, CLCNKB, PLA2G4C, PLCE1, DPF2, DKK1, CCDC171, PDE7A, ZNG1B, P4HTM, CCDC177, PLPP3, HSF2BP, DNAJC1, OR5D18, CSN2, SNRPG, GRAMD2A, COQ3, PCDHA11, DCAF1, ATP5MJ, STK38L, FAM181A, CD101, RNF214, TRIM48, AGPAT4, ZNF793, FBXW12, APOC4, DHODH, RPL31, CDC42EP2, SOX6, ELFN2, TBCA, ACVRL1, S1PR2, FAM180B, PIAS4, TBX20, NPPB, PTPN11, GFPT1, SPX, PKHD1L1, SETD1B, INTS10, ACTN2, XPO6, LMNA, KRT28, DPEP1, HMOX2, TALDO1, NIPSNAP2, GLRX2, NRXN1, CASP8, MITF, PCDHB4, NTSR1, SIPA1L3, POLDIP2, VLDLR, KIT, NPNT, DBNL, GATAD2A, PHC2, SEC16A, PRKD3, NCAM1, FAM167A, ASCC2, ADAMTS10, COX15, KMT5B, ZNF513, RNF180, CILP, CMTR1, JDP2, OOSP2, HAUS6, FUS, CTSK, NISCH, CRYBA1, PXK, DENND2A, BLZF1, ELL, H2AZ2, PMEPA1, HSD17B6, RRP36, WNT3, SCPEP1, CEP112, TDRD10, FGF17, PSMD14, PLEKHO2, YIF1B, CHRNA2, PXMP4, GNL3, SPTY2D1, DCC, ZNF384, NACC1, PLXNA2, TANK, B4GALNT2, TM4SF1, KRTAP4-8, GTF3C6, KLRG1, ITIH1, DCAF6, KLHL3, ZNF687, BRPF3, PPP4R3A, RAB3D, OXR1, ARHGEF26, MESD, MEOX2, ANGPTL8, FAM193A, CPSF3, MATCAP1, ZMIZ2, ARHGEF19, ASAP2, RHO, SCARB1, CUEDC1, D2HGDH, CCNG2, KDELR2, TVP23B, EHBP1, ERI3, PLCL2, PCDHA8, SF3A2, RBBP8NL, P2RX6, HPD, CEBPG, AP1G1, ZNF394, CFAP58, CHRM3, GCG, TACC3, ZNF407, KCNK6, RPS3A, DRC10, KCTD14, LUC7L2, RIIAD1, GFM2, MSI2, AGAP2, FHIT, RAC1, NAT8, PEMT, ATG7, TMEM176B, SPTLC2, MTUS2, MAPRE1, ACTG2, LHFPL6, HPR, SH3BGRL2, E2F1, COX19, ADCK2, AHCYL1, IQCC, PDE6C, MKRN1, BCHE, MPC2, EPPIN-WFDC6, RSPH6A, RABL3, FAAP20, NECAP2, AMH, PYDC1, NR2C2, CCDC182, CYP2C19, PRKAR2A, MSL2, SH3PXD2A, TARS2, ZC3H18, CD300LF, CASZ1, DTNB, CUTC, OGDH, FADD, XIRP2, ZNF10, AMPD2, TIMP4, DOK7, ZNF571, NOB1, CLINT1, JMJD7, PLEKHA7, PURB, TRAPPC6A, CYP3A5, SIRAL1, GXYLT2, PHF12, S100A14, MRPL9, PINX1, EPS15L1, LRP5, PSMD13, DNAH1, EPC2, GPN2, ALDH2, SF3B2, TMC3, MKLN1, MAP4K5, YWHAB, DENND4C, PLAC9, SYT7, DDIAS, GUCD1, MYL2, INTS4, FNDC3B, LRRC75B, WWP2, FCN1, ERBB4, DCAKD, STC2, TMEM234, TNN, PCARE, LRATD2, NTN4, FOXRED1, DNM1, OCEL1, RAD51, CDH4, ARIH1, POLA2, PTK7, IQCH, PYGB, AHSA1, PIWIL3, ZSCAN5B, FAP, CPD, COMMD10, SLC41A3, TMEM170A, OR9Q1, SPATA19, FAM227B, EFCAB3, ALMS1, WT1, ZNF19, QRICH1, MAP6, TPM2, NAV1, EMC3, SRARP, REX1BD, ST13, TENT4A, UNC119, PARP6, HECTD4, TMPRSS5, TMEM116, MBD5, GNB2, FOXN1, SCAPER, SERINC3, SPC24, FAM43B, GPAT2, DNAH12, ALKBH2, BPIFA1, ACBD4, PEAK1, BTG4, ADCY6, MTMR9, BET1L, OTX1, MPP2, ADD1, BCL9L, SRPRA, PRAM1, DAGLB, KCNS3, NLRC5, CAP1, SAXO1, SEC11A, SLCO2B1, FHOD3, KIAA0040, TMEM200A, PIANP, STK25, ZMYND10, ARHGAP42, ZNF225, IFT20, CFAP45, CHMP4B, BAG2, ZNF653, POU2AF1, COIL, ELAVL3, OAS3, C11orf91, ZHX3, UGT1A1, IGF2R, HIF3A, RPS6, OR4C12, S100A16, PTPN14, KALRN, MTHFD1L, APOA5, NICN1, HAX1, ARPP21, FAM177B, GAREM1, OAZ2, WDR87, OSBPL3, EVL, AZIN1, NEIL2, HP, KIF14, GNB1L, ANO1, NTNG2, NME6, NEK4, GMCL1, C8A, SIX5, CAMTA1, MS4A2, SPINT2, MAPKAPK5, SNRK, GLRA3, RORA, MYO18A, MSRA, PCDH12, MTR, PNPLA2, PLEKHJ1, DNM2, HTR3E, APOC3, PRB1, ERAL1, SEC23B, ADAM21, RIC8A, SWAP70, CFLAR, ABCB5, RNFT2, HOATZ, RALGAPB, LCTL, RANBP3, KL, FAM169A, KRTAP4-12, KHDRBS1, B3GNT3, PPP2R3A, SLC28A1, TRIM25, GSTA4, CABP5, SLC4A10, TEAD3, CDK5RAP2, A4GNT, INKA1, SHISA5, ASB8, TIRAP, CRYAB, PDE1C, RAB30, CIMIP2C, IER3IP1, CFAP43, ABHD2, SPPL3, FOXO3, CP, ZNF609, DGUOK, NOP53, GIMAP5, GPRC6A, FUT8, OR10Q1, PHLPP2, B4GALNT3, SLC39A4, PSMD9, FRA10AC1, TNFAIP1, EMILIN1, RBM24, TTPAL, DHX38, POLR3F, SPINK8, HAVCR1, EIF5B, ARPC1B, METTL23, PLG, NUDT13, KCNIP1, CEBPZOS, SARM1, ATPAF2, CIT, PDE3A, DDX28, MAML3, SUN1, WDR11, PIK3R4, CRHR1, PSG4, TOM1L2, MST1, SLC12A8, CLK1, RNF181, SLC31A2, DBR1, DDB2, FOSL2, PARG, KLF3, ELSPBP1, CHST4, TLR5, LDB2, CELF1, RPH3A, PHF7, ADCK5, ZKSCAN5, WFDC8, ABHD12, HNF4A, APBB1, GSTM1, GRIA4, TRIM34, WDR7, ZNF451, BRINP3, CTXN3, LYRM4, DEPDC1B, TIMCC, FKBP15, SLC25A29, EBF2, RGS6, TNIP3, CLPTM1, PPP1R12A, PARP10, KRT27, MATN3, COP1, PPP1R13L, NME7, ATOH8, ADAMTSL4, HINT3, SLCO1A2, CDC25A, DIP2C, GGT6, GNB1, UBAP1L, CLCN3, MAPK14, RNF114, DNLZ, COL4A4, CDK11A, NQO1, ZNF691, POLD2, TULP4, MYRFL, NEURL1, DYRK3, GINS2, NF1, NOG, GRIK5, FBXW9, BRI3BP, TUT7, RASGRF1, CRISP1, SDF2, NFAT5, POLB, ZNF850, OR5I1, C2orf68, PPL, TTC13, SLC38A11, LCORL, COPS7A, TSLIG3C, KRT39, EPN2, ZC3HAV1L, PPP6R3, CACNB2, ENO1, PTCH2, CYP2C9, ANKRD42, DENND5A, CIAPIN1, LATS1, CCDC90B, GSTM2, C9orf72, CDC73, VEZF1, SLC10A1, FRMD4B, TSPAN8, SIK3, MARCHF2, MED13, SEMA6C, UGT1A6, UNC79, SH3D19, HDHD2, DEGS2, AFAP1, COMT, NACA, KANK2, ERCC2, MED27, ACAD10, BRAP, NDUFC2-KCTD14, AGTR1, VEGFA, DNMBP, RNF25, CCDC61, APOA4, SVEP1, ITPRIP, CLN8, MGLL, ARFGEF1, GGT7, CA9, HDGFL1, BUD13, GDPD1, SLC75A1, GBA2, PHACTR1, HGFAC, TWIST1, ZNF567, PAWR, TRIM22, PYROXD1, SKP2, SIKE1, CASR, TMEM175, ARMC8, MAP1LC3A, PIGV, TOP2A, CNPY1, CHST6, STRIP2, CUL9, ZNF729, ZDHHC12, CHAMP1, MRGBP, LRMDA, MYL7, LCN2, DOCK6, SLC16A10, R3HDML, MRPL49, TIGD6, KRT37, SCN9A, CDHR4, PPP5C, SENP8, TIMELESS, FAM221B, C1QTNF4, HSF4, OR4A47, EVI2B, PRSS55, DLG2, SLC25A17, DLC1, SMIM14, KCTD21, PRB2, PPIA, AGBL5, LCA5, TMEM41B, CGREF1, ICAM3, PRTFDC1, AAK1, ITGB3, PLD1, DNAH2, TEAD1, KRTAP16-1, QPCT, SECISBP2L, ST3GAL5, RFT1, ADAR, SOX7, HIVEP3, SEMA3F, IL6ST, CKAP5, IGFBP4, TLCD1, CAMK4, ZNF318, BEND7, TH, RECQL, NFAM1, SLC60A1, BSN, STRIP1, PRKAA2, USP44, CDCA4, WDR41, PLCG2, PARL, MAP4, ZNF100, COL17A1, TCN2, IP6K2, TMEM130, OPALIN, CD79A, RREB1, RBPMS, GAB2, AKAP7, PRR30, PELI2, SAE1, SHQ1, KCNQ1, GRK4, CHST15, GOSR2, SNX24, EBF3, RASAL1, NUSAP1, RYR1, ADIG, SEC14L4, ZNF821, ZNF592, KRT26, ATG16L2, HEXIM2, DOT1L, SRSF1, CAPZA2, RBX1, ZNF233, PRKCE, MTAP, SMG6, ATXN7, NPAS2, LYRM9, PCDHA9, TMEM106B, ARL17B, TTC28, KRT25, ZNF148, SALL2, B3GNT9, DNAH3, SYT14, SGCD, PHACTR2, ZNF853, BPIFB1, ATP1B1, ERG28, DYSF, ZBTB44, OR9Q2, TBC1D12, NCOR2, ARHGAP10, HPSE2, ZBTB7A, QTMAN, KLHDC3, AGAP1, TRIM5, THOC7, THSD7B, VAMP5, P2RY2, KRT32, PRKCA, ASIP, GOSR1, GNAI2, ANAPC5, PDE1A, MAP3K4, RASA2, CTNNA1, SLCO2A1, TYRO3, FAM178B, CRIPT, RNF34, SCUBE2, USP30, SPATA2, SOX5, ABHD1, DPH1, SHE, MEIOSIN, CRTC1, ATP1B3, NEK3, CNTN2, PELO, RASA1, NPAS4, TRAF5, TIGD3, PTPRJ, CDKN2A, ARHGAP26, EDC4, GPSM1, ENTPD6, CLRN1, LRRC10B, CTSS, ZSCAN25, UTP11, AIMP2, OR1L1, PCDHAC1, OTUB1, GFAP, C1GALT1, ST18, BEST3, NRF1, KRT31, MTCL3, EP300, DISP1, KIAA0408, MYBBP1A, ADAP2, ZNF14, HCN1, ATP8B1, CTLA4, PSG9, HHAT, JPT2, AMT, NRG3, LPL, KBTBD13, USP40, PCDH9, P2RX4, CACNB4, TIMM10, LOXHD1, UPB1, RCN2, GLIS3, SLC31A1, RTL10, MTMR3, FANCE, PLB1, SERHL2, HBP1, MORF4L1, PPP4R4, AKAP12, UBE2D4, C1orf116, GEN1, CBFB, ZZEF1, KLC4, SYNPO2, PRDM16, MACROD1, PROKR2, XKR6, ASZ1, KCNMB1, ZFP30, WIPF2, GNGT2, OSBP2, CD300LG, SMTNL2, IPO9, APEH, COPG2, TYR, EPS8L3, DOCK8, KRT36, CCDC9, TXNL4B, ZPR1, PDE4B, CLDN5, PDAP1, MST1R, MGA, GLP1R, TXLNA, DNM3, KCNMA1, ODC1, TBC1D2B, EFCAB13, CILP2, ABI3, PRCP, FAT1, SET, SNTA1, DCAF10, RNF150, UVSSA, SEZ6, ZNF142, PRKN, TRIM64C, IQGAP2, PSMB7, SETDB1, RTL1, SPTBN2, BARHL1, KRTAP4-9, PID1, ZNF655, GMPPB, NEDD4L, FGGY, ANKRD10, RNF135, DRC3, ZNF101, NPM2, RHOA, ZNF487, LEKR1, LAPTM4A, TTYH2, NDUFAF4, IP6K1, C1orf105, RAB3IP, CAMKV, NEO1, RPL18A, TMCO6, PCDHA7, CCDC77, EXOC3L4, SLC22A7, ZNF764, CSMD2, NACC2, SRA1, TDRD9, CEACAM3, SMAD6, PCDHA4, JAK3, ZNF235, MARK2, UIMC1, SHISA8, ITPKA, RAB11FIP5, RNF8, TMEM39B, TXNDC5, PIK3CG, LRRC74B, EDN1, RUNX1, TMED4, ARID1A, HMG20A, CDC45, SLC71A2, TRAPPC12, CYP3A7, SLC22A23, SKOR2, RALY, POLR2L, SYT6, RBSN, TSG101, MAPRE3, PRDM5, ITGB4, NAT9, MMP1, DDX59, NDUFS4, EPPIN, LIPT2, KIF16B, SLC39A9, TRMT10B, FMO4, TESK2, HNRNPM, C12orf42, CHLSN, RPS19, BAHD1, G2E3, CXCR2, TRIM49B, MAP3K8, APOL3, CNNM2, AKAP1, WDR35, NUP93, CCDC167, WNT2, OR8J3, FRY, FMC1-LUC7L2, CFAP53, CENPQ, PTPN22, AMBRA1, SLC18B1, LCK, RGS21, MCHR2, LAYN, KIF5C

Column: 10020_2026_1554_MOESM1_ESM.xlsx-Table_S10-Unnamed_1; 10020_2026_1554_MOESM1_ESM.xlsx-Table_S11-Unnamed_1; 10020_2026_1554_MOESM1_ESM.xlsx-Table_S12-Table_S12_The_results_of_Bayesian_colocalization_analysis_for_ASCVD_in_the_indentified_14_genes_intersected_by_utmost_fusion_and_magma
Genes (14): HTT, USP39, GNLY, GFPT1, DUSP11, NFU1, CGREF1, GNB1L, DPYSL5, WDR43, ARVCF, CXCR2, COL4A4, NDNF
